Source: Rummagene, which extracts columns of genes from supplementary tables. Genes are given as human symbols even where the study used another organism, and not in the table's order.

Genes (17): AGR2, BST2, CD19, CD4, CD68, CD8A, COPZ1, FTH1, KRT7, MET, PCNA, PTPRC, SDC1, SOX9, SPP1, VIM, YAP1
Column: CTM2-14-e1622-s006.xlsx-Sheet1-Antibodies_used_for_IF_and_IHC

Genes (19): AGR2, ATP5F1D, BTG1, CLU, COPZ1, FTH1, GAPDH, HLA-E, HSPA8, KRT19, KRT7, SERPING1, SOX4, SOX9, SPP1, TMSB4X, VIM, YAP1, ZFP36
Column: CTM2-14-e1622-s009.xlsx-Sheet1-Human_primers_used_for_RT-qPCR

Genes (65): ADGRE5, AGT, ALCAM, APP, BTLA, CD22, CD40, CD46, CD48, CD6, CD80, CD86, CD96, CD99, CDH1, CHDH, CRYGC, EGF, F11R, FASLG, FCER2, FLT3, FN1, GDNF, GP1BA, GRN, HGF, IGF1, IL1A, IL2, IL4, IL6, ITGB2, KIT, L1CAM, LCK, LIFR, LTA, MIF, MPZ, MSTN, NAMPT, NGF, NPR2, OCLN, OSM, PSAP, PTPRC, PVR, RNASE2, SELL, SEMA3F, SPP1, THBS1, THY1, TIGIT, TNF, TNFRSF9, TNFSF10, TNFSF13B, TNFSF14, TNFSF15, VEGFA, VSIR, VTN
Column: CTM2-14-e1622-s001.xlsx-Sheet1-Cell-cell_communication_among_the_normal_STT_and_LTT_groups

Genes (70): ADGRE5, AGRN, AGT, ALCAM, APP, BTLA, CD22, CD40, CD46, CD48, CD6, CD80, CD86, CD96, CD99, CDH1, CDH5, CHDH, CRYGC, CSF3, EGF, F11R, FASLG, FCER2, FLT3, FN1, GP1BA, GRN, HGF, ICOS, IGF1, IL10, IL1A, IL2, IL4, IL6, ITGB2, KIT, L1CAM, LCK, LIFR, LTA, MIF, MPZ, NAMPT, NPR2, OCLN, OSM, PECAM1, PRL, PSAP, PTPRC, PVR, RELN, SELL, SELPLG, SEMA3F, SPP1, THBS1, THY1, TIGIT, TNFRSF4, TNFRSF9, TNFSF10, TNFSF12, TNFSF13B, TNFSF14, TNFSF15, VEGFA, VTN
Column: CTM2-14-e1622-s001.xlsx-Sheet1-Unnamed_1

Genes (71): ADGRE5, AGRN, ALCAM, APP, BTLA, CD22, CD40, CD46, CD48, CD6, CD80, CD86, CD96, CD99, CDH1, CDH5, CHDH, CRYGC, CSF3, EGF, F11R, FASLG, FCER2, FLT3, FN1, GDNF, GP1BA, GRN, HGF, IGF1, IL10, IL1A, IL2, IL4, IL6, ITGB2, KIT, L1CAM, LCK, LIFR, LTA, MIF, MPZ, NAMPT, NPR2, OCLN, OSM, PECAM1, PRL, PSAP, PTPRC, PVR, RELN, SELL, SELPLG, SEMA3F, SPP1, THBS1, THY1, TIGIT, TNF, TNFRSF4, TNFSF10, TNFSF12, TNFSF13B, TNFSF14, TNFSF15, VEGFA, VSIR, VTN, VWF
Column: CTM2-14-e1622-s001.xlsx-Sheet1-Unnamed_2

Paper: PMC10938070
